Paper: PMC4251736
Source: Rummagene, which extracts columns of genes from supplementary tables. Genes are given as human symbols even where the study used another organism, and not in the table's order.

Column: v1.xml-Table_I-Gene
Genes (7): APC BAP1 NF1 NF2 PTCH1 PTEN VHL

Column: v1.xml-Table_II-Gene
Genes (9): ATM BLM BUB1B LIG1 LIG4 MRE11 MUTYH RECQL4 WRN
